Gene lists read by software from the paper's tables and supplementary files (Rummagene). Names were converted to human gene symbols, whatever the organism studied; row order is not kept.

Genes (8): BBS2 BFSP2 COL2A1 FBN1 FZD4 LOXL3 P4HA2 USH2A
Column: pone.0337184.s001.xlsx-Sheet1-With_a_mutated_gene

Paper: PMC12629424
